Source: Rummagene, which extracts columns of genes from supplementary tables. Genes are given as human symbols even where the study used another organism, and not in the table's order.

Genes (6): ASXL1, CBL, JAK2, MPL, PPM1D, TET2
Column: 41375_2026_3035_MOESM1_ESM.pdf-0-Gene

Genes (8): ASXL1, DNMT3A, JAK2, KMT2A, MPL, SH2B3, TET2, ZRSR2
Column: 41375_2026_3035_MOESM1_ESM.pdf-1-MPL

Genes (7): ASXL1, ATG2B, DNMT3A, PPM1D, SETBP1, SF3A1, WT1
Column: 41375_2026_3035_MOESM1_ESM.pdf-2-DNMT3A

Genes (8): CSMD1, DNMT3A, IDH1, NF1, SH2B3, SMC3, TET2, TP53
Column: 41375_2026_3035_MOESM1_ESM.pdf-3-Unnamed_1

Genes (8): CBL, CSMD1, DNMT3A, GNAS, JAK2, SF3B1, SH2B3, VHL
Column: 41375_2026_3035_MOESM1_ESM.pdf-4-ASXL1_SRSF2_TET2_TET2

Genes (7): ASXL1, JAK2, MPL, SAMD9, SH2B3, TET2, TP53
Column: 41375_2026_3035_MOESM1_ESM.pdf-5-Unnamed_1

Paper: PMC13506340
